Source: Rummagene, which extracts columns of genes from supplementary tables. Genes are given as human symbols even where the study used another organism, and not in the table's order.

Genes (5): BRAF, EGFR, ERBB2, MAP2K7, VEGFA
Column: dic-7-212516.nxml--Molecular_target_pathway
Caption: **Table 1**  Main molecularly targeted drugs used in solid tumors.1–4EGFRBRAFMEKmTORHER-2VEGFImmune checkpoint inhibitor (target CTLA-4)Immune checkpoint inhibitor (target PD-1)Immune checkpoint inhibitor (target PD-L1)

Paper: PMC6052912
